Paper: PMC3224997
Source: Rummagene, which extracts columns of genes from supplementary tables. Genes are given as human symbols even where the study used another organism, and not in the table's order.

Column: v1.xml-Table_1-Unnamed_3
Genes (5): IL1R2 ERAP1 IL23R HLA-C ANTXR2
